Gene lists read by software from the paper's tables and supplementary files (Rummagene). Names were converted to human gene symbols, whatever the organism studied; row order is not kept.

Genes (1337): ARHGEF26 CCDC141 SERPINB1 SLC22A24 CSMD2 PTPRN2 CLIP2 KNTC1 SLC4A3 ZYG11A BICDL2 ANKRD11 PPL SLC15A3 PARVG NBAS MOCOS ZNF226 SH3PXD2B POFUT4 FAM135A FCAMR MAGEA3 MST1 PFKP CHD3 SON NCKAP5 ZDHHC11B PNPLA3 SPTBN1 WDR62 EEF2 TRAPPC8 NEK5 MYORG ANKS1A SUCO ZNF337 CELSR3 RYR2 UBXN7 VWA3B PTPRT KIAA1217 SLC13A2 ADARB1 FSBP IFT74 IFI16 ADGRE2 SLC26A6 TADA2A CIC OR10Q1 DDX20 ZNF644 MTRR VPS8 NHS AP4M1 BPTF ADAMTS10 CRACD SIGLEC5 MYLK ACTR8 NOL4 PDGFRB VCAN PAH MT-ND4 SLC13A4 BSN MROH7 EVC2 FNDC1 ANKDD1A OR5D13 ZDBF2 COL12A1 EPPK1 LTBP4 PLEC TTLL4 ENC1 SRRM2 GAB3 ATG5 DLGAP3 RELN AGPAT4 RAB11FIP1 ZNF66 DGKI TRIM46 NOD1 GALNT13 THBS3 KCNJ10 PCDHGB3 TOPAZ1 MUC5B NIPBL ANO7 ALPK1 COL4A4 WDCP TMEM79 INPP5B OR4S2 SIKE1 CACNA1C CDH24 SALL1 TTF2 MEIOC LGR6 PKHD1L1 MROH8 MTMR11 TRPM6 ZNF841 ZMYND8 EIF4G1 ABCA12 CCDC18 FREY1 CHD7 RESP18 BCAN MOG HDLBP THUMPD2 SAMHD1 PLEKHH1 ARHGEF2 PTGIS GTF2IRD1 CGN SYNE1 ATM CACNA1I COL7A1 STK11IP ZNF560 ABCC9 OR2L2 HSPA6 SOX10 MBTD1 BRD10 SETD2 GNAQ SPEN BCOR SV2C DNAH1 CD163 TTC3 USP9X PPP6R1 GUCD1 COL9A2 DENND3 SCIN AFDN SDK1 LLGL2 PRKCZ ADAMTS9 ALPK3 ZYX GAD2 NCOR2 ALPK2 ELFN1 FBP2 PROX1 RETREG2 STARD8 NASP ELFN2 SCARF1 RAD54L2 ATG9B GCC1 MET TICRR FYCO1 SVIL WRNIP1 RGS12 SPTBN2 TPTE CRMP1 SCN9A DNAH6 PIWIL1 AKAP1 RREB1 SACK1C ALG10 APAF1 CHADL NADSYN1 ATXN2L TMTC1 TBC1D12 DGCR8 TTYH3 TRIP6 NUP153 KDR PCDH10 OTOL1 ADGRG6 FZD10 WRN BRSK1 AMOTL1 HAAO SKIC2 PRSS36 MERTK COMMD2 COL21A1 BMP15 BCORL1 FAM114A1 HCFC2 DNHD1 GSTA4 ZNF512B ATRX SMC1A YDJC FAT2 SLC46A3 UGGT1 PRR14L NEBL ZNF17 PROX2 OTOGL ARL4C HNRNPU PTPN14 DYM CNTNAP5 LRFN2 CHDH FITM1 ABCA13 KCNG1 TNKS SRL PIK3R1 PIK3CG ZNF281 COL11A1 RIC1 INPP5F PREX1 IDS TMEM132E NRK RTN4RL1 ARHGAP9 TMEM192 HSPG2 SPMIP7 ACTL9 VPS35L ADD2 GRIN3A DMD H2AC17 WT1 PLEKHG4 NLRP2 SIK3 SLC24A2 MAOB RBM20 MUC16 LRFN1 ANKFY1 TAGAP GPR158 GATD3 CCDC185 NMNAT2 SBK3 LAMC3 DSCAM MYOM2 AREL1 GRIN2A HERC3 HCN1 PCDHA13 CDKN1C VAPB EFCAB14 USP29 SORBS2 TJP1 GREB1 DISP3 PARP14 POLR3E GREB1L KIFC3 FOXA1 AMER3 GMPS NOTCH2 EPHA6 NRBP2 ATR NCOA3 MDFI SDK2 LRRK2 ADAMTSL3 KCNJ5 ZCCHC3 COL18A1 SLC38A10 PLPPR4 ZFP14 OBSCN PLXNC1 DOT1L MECOM TAF4 APOBEC1 ATP4A TOP3A SCNM1 ABCA9 JPH3 COL6A6 OR2M3 CEP250 PKDREJ CUBN TMEM151B AHSG COL5A1 DNAH17 HEPHL1 DLAT NLRP5 RAPGEF2 CENPE C21orf58 GP2 COIL NSUN7 AXL FLG CHRNB2 MYT1L ESPN APC DRC11 NUP188 BTN1A1 SGPL1 SHANK1 ZNF318 TOPBP1 E4F1 SPTBN4 PKD1L1 PDE4DIP SIGLEC8 ZNF592 ADAM21 TTC28 SFXN5 KBTBD13 XPR1 IGSF3 HOXB5 RB1 ITGA8 OR2L3 ACSM2A SGSH ABCA3 PHF3 CAD SLAMF1 SEZ6 SGO2 ITGA10 ATP1A4 EPHA5 CTTNBP2 MAP2 TEAD3 TPBGL ANKRD30B FLNC KMT2D KDM4B SFI1 DST MCMDC2 DYNC1H1 WDR81 PDCD11 SHMT2 KNDC1 ZFP30 FOXK2 IQUB SHROOM2 HIC1 ADGRD1 LZTR1 ITGA7 DCAF12L1 FOXG1 PPP1R10 DBH PAPPA2 ZNF641 DMBT1 B4GALT5 DSC3 NOTCH3 RAI14 PRUNE2 RAD51AP2 GPR179 ADGRL1 PCDHAC2 KPRP ANO3 VWDE FARP2 PDLIM5 SHISA4 HEATR5B NRXN1 CDH6 OR5B2 CELSR1 POLQ HYDIN FMO3 HNRNPF SRP72 TDRD6 SCML4 NCAM1 PLEKHM1 GANAB FAT3 BICRA SPACA1 CUX1 ZNF438 RYR1 PTPRD CDHR3 COL6A5 MCM2 OR5D18 TDRD15 OR8I2 ARHGAP18 RETSAT LCMT2 CACNA1F BNC2 HNRNPA3 UBASH3A POGZ TRAPPC10 POTEI FRMPD1 PPP1R11 KDF1 FBXO30 CHD5 CROCC DNAH5 KRT1 LRRN3 ACOX2 CLCN5 ARHGEF12 KRT14 CP LRRC45 COL5A3 TEKT4 LHCGR CD33 CSE1L FHOD1 NEK4 AHNAK DOCK3 HECW2 SAMD11 EXPH5 KALRN MAP3K10 SPHKAP HS6ST2 PLIN1 SLCO2A1 LRP5 RABEP2 MUC17 CAPN13 SPSB4 RASGRP3 CD163L1 SLC67A2 SPIRE1 ACAD10 AKT1 ZFHX4 LPA LRTM3 SULF2 KIAA1586 SCAPER NLRP7 ZNF189 PRSS12 KCTD13 MAD1L1 CDHR2 PABPC1 JAKMIP3 RBM47 CFAP251 AHNAK2 MAP4 IGSF10 ATP2B3 SCN5A SPTA1 TCHP UBAP1L PLEKHO2 HIVEP1 MINK1 SUGCT SI LPAR5 ZC3H7A AOAH NFATC1 ATAD3A TRIM56 USP54 DCHS1 LY75 ANKRD30A APC2 FRMD4A FCGRT LAMC1 MAP1S CLCNKB CTDP1 ADGB AKAP4 TNXB NVL SCN10A VSIG10L BAZ2B ARMC3 SPTBN5 SAFB2 MYO18A SLC9A5 ZNF530 TBCC SMG7 NDUFV1 RIPOR3 MYH8 SERPINE1 NR1I3 NAV3 ADGRV1 IGLL1 FOXP4 KIF14 SRCAP PPP1R9B TRAF3IP2 ARSI LPIN2 HDC DNAAF9 ADAMTS7 ASXL1 RXRG BIRC6 ERBB2 ADAMTS8 MMP16 MYOF EPS8L1 PRRC2B ZC3H3 CPNE6 TENM2 FGD5 STON1-GTF2A1L ZNF682 PTGES3L-AARSD1 SMARCA1 IQSEC3 ZNF136 EEF1A1 TATDN2 PIK3CA MYOM3 CEP350 FEZ1 ZNF536 TAS1R3 TNMD CUL7 TRIP11 SOX30 ADCY2 ZNF296 CACNA1H CACNA1E MTR MYO3A PIK3C2B PCNT BEST3 TAF5 UBA7 OBSL1 CTNND2 FERRY3 THSD1 AKAP6 RETREG3 VGLL3 ELP1 MYT1 ZAP70 CECR2 CADPS2 PLEKHH2 ADAM30 PXDNL SKOR2 DOCK8 MMP27 A2M ZNF208 CXCR3 TMC1 AOC2 CDAN1 ALDH1L2 FYB1 SLC9C2 ADSS1 CASP5 SMC1B KCNH5 DSEL LAMA2 TRPM5 HUNK CEP290 KRT10 FRAS1 ARFGEF1 NLGN3 HSP90AB1 VPS13B TNFRSF1B SOAT1 KMT2E MT-CYB CTU2 CACNA1B MTREX FAM135B SCN11A BCL9 TUB ESRRB SLC22A9 MTOR BRDT HEATR4 CCDC6 ABCA4 TSHZ3 MYO18B DHRS11 NEURL4 SPATA31A6 ZNF430 CCDC80 HOXC11 NFE2L1 AHCTF1 TIMMDC1 CARMIL2 FNDC7 UNC80 CIMIP2B IQGAP3 TH NELFA ANK1 EHMT2 KIF15 LRRTM1 ZNF169 SERPINB13 MYO7B PTPRH RC3H2 ATP7A SLC22A15 MUC6 SORL1 ZNF665 CD86 TMEM132D FLG2 TRIM11 PAX6 SLC26A2 HIRA SREBF2 KIF3A MGA DENND4B WDR46 LMOD1 ROCK1 SYNJ1 DOCK2 FANCD2 WNT5B FLNB MYH3 MAP3K6 SYNPO2L MEX3D PTEN MCF2L2 MROH2B HECTD4 USP28 PDCD1 TESK1 ICE1 CARD6 SYS1 MGRN1 USP31 NF1 FRY DCAF12L2 WDR44 PRMT2IP SNAPC5 NOD2 EPB41L2 F8 SPAG17 POLRMT VRTN SHISAL1 ALKBH6 CLMN MAMDC4 SCRIB KCNA6 MAMDC2 CACNA1A EPYC WNK2 PAQR4 PPFIA2 FLT3LG GAPVD1 ZNF705G MYO9B FRMPD3 HRAS PTPRB ATF7IP2 SHISA7 CCDC144A UPK2 ZNF700 FBXW10 LCT IL1RAP CRYBG2 CDC42EP1 HERC1 FOXP2 CLCA2 CDK13 SIGLEC1 KNOP1 TRIOBP CCNB3 FPR1 OTUD5 ZNF729 CYP4F12 ADAM18 MED12 ZBED6 TAF1B ARFGAP3 TONSL SIRT1 PER1 DOCK9 PNKP PRR12 ARHGAP31 IL1RAPL2 PCDHB6 SLC35G5 ZSWIM5 TNR ITGAM SRPK3 LIPJ FASN KIF26A CEP135 N4BP2 DGKH PTPN9 AMT SPTY2D1 CYP4Z1 PPP2R5E LTBR IFNGR1 SCN3B ZNF708 SHANK2 FKBP4 BTBD7 TBC1D8 SLC25A25 TSPEAR PRKCE ITGAL PLXNA4 AP3D1 RGPD3 BTG3 NOL12 CD248 PTCHD4 NOMO1 TAF1 FBXW7 MAJIN ZC3HC1 MT-CO1 SHISA9 ARHGAP45 SVEP1 H4C5 SF3B1 THADA FN1 DCTN4 SLC6A7 JMJD1C CELSR2 MIA3 OPN5 EPHB2 CNTNAP3 CDH4 DNAAF5 RAPGEF6 PFAS MSI1 OPRM1 IQGAP1 TENM4 OR9Q2 PGP KIF2B DCC DGKQ MPP7 HMCN1 OR2L8 TSPOAP1 PCLO SLITRK4 OR11H7 ARFGEF3 FREM3 CALD1 ERF LRBA CRKL OR8H1 LAMA5 CACTIN SZT2 PKD1L2 RELCH CDH23 ADAMTS14 CC2D2A SMOC2 FGFR4 EPHA1 TBXA2R TRH CFAP44 TOGARAM2 OFD1 TM9SF4 LRP1 PPM1L PCDHGB6 BRCA2 GOLGB1 TRIO SNAP91 TMCC2 PHF19 DNAH9 RGS11 DNAH14 ACAN LRRC41 ABCC1 MCM9 ZNRF3 RBBP8 CFAP46 CENPF CATSPER4 ARHGAP23 NUP210L FCGBP CAMSAP3 NECTIN1 TAB3 CRACDL FMN2 DNAH10 RP1L1 NWD1 ASPRV1 FOXD4L3 SPAST PRPF18 CACNA1S UBR3 ABCA2 MYO3B GON4L SSUH2 LTBP3 CYP2F1 RIPOR2 C8orf88 KAT8 DMXL1 EYS PYGB CMYA5 CCAR2 ARMCX4 CLGN PRMT7 RP1 PRDM1 FREM1 CEP89 PARD3B UNC5B COL19A1 PLEKHA4 SRMS PHF1 DPP6 NSMAF PITPNM1 OR14A2 MDGA1 USH2A FLNA SOX7 ANKRD6 CEP295 ZNF90 FRMD4B ADGRL3 ZNF407 LAIR1 MUC2 RNF213 MTUS2 TUBA4A ZSCAN9 LUZP1 ADAMTS19 APPL1 OR4D2 XCR1 TENM1 CYP2S1 KCNT1 SYNJ2 HIVEP3 MICAL3 TERF2 SLIT1 FAT4 ST8SIA3 TMTC2 SPATA20 DNAH8 ATG2B OVCH1 NSD1 HUWE1 CDON TRMT13 CSMD1 IL17RE PRR5 SLC13A1 PLXND1 DNAH3 DEK PRDM14 REV1 EHBP1 ALLC LRP2 HECW1 NKD2 LTBP2 TP53 XIRP2 SLC60A1 GRM2 STAB2 ABCA8 TAF1C THAP12 FAT1 KCNH1 MIS18BP1 GGCX MIEF2 COL16A1 RECK PTOV1 COL11A2 RPH3AL BLTP3B FAM234A PAK2 RASAL2 BRF1 ENAH NEK10 NFRKB ADAMTS13 EPAS1 NLRC3 APLNR MACF1 GLI2 WDR18 MYH14 CYP39A1 ITPKB WAPL BRD8 MAPK7 ANAPC1 DOCK5 FBN3 ZNF398 NHSL1 H3-4 UBC TMEM175 FBXO38 CYP4A11 UCKL1 TMEM131 ZHX1 USP42 STAT3 SAP30BP RIMS1 GTPBP4 JPH1 ERICH3 OR8J3 KCNA5 NCOA2 CDH11 CBLL2 WNK4 TLN1 TAOK2 TJP2 MSLN TTN MDC1 LYST MT-ND6 PKHD1 SSBP3 EPB41L3 KCNMA1 ALDH3B1 GARNL3 MCL1 NECAP1 TRMT1L ZNF831 MYO1F PLEKHH3 TET2 STAC3 TTC6 ZNF33A CNTNAP2 HELZ2 ATP9A KRT77 TUT4 CNTNAP4 PDRG1 ZAN ALOX5 ZNF227 TRIM72 GUSB SLC43A1 ALDH1L1 RNF145 MR1 DAPK1 ZNF746 CEP192 GUCY2C PTCH2 LOXL4 IARS2 CASZ1 ACSBG1 MT-ND4L UGT1A8 SELENON RAD18 TBC1D32 KNL1 MAP1A PLXNA2 POLA1 TUBB8 ADCY8 OTOG SAP25 GPS2 KCNMB4 HLA-F PNMA8B TNK2 BCL9L ZNF324B GPR20 CSMD3 CUL4B MYO16 ZC3H6 DOP1A DSP ARHGEF1 DIPK1B ZNF615 KIDINS220 ENAM UNC13C TRERF1 ITPR2 APOB TNRC6A MYH4 CDC42BPA PIGO ZEB2 PCDHB7 EML1 ELMO1 MED26 CDH18 LAMB4 ERCC5 CLTCL1 RB1CC1 DNAH12 MGAT5B LRRIQ1 EFCC1 ARHGAP20 RGL4 CRYBB1 PHKA1 MYO15A GAB4 PLXNA3 FEM1C ATP9B MYH1 KMT2C MYO9A PRDM10 UNC45A DCHS2 TMOD1 ABCB4 RAD50 OR11G2 SYT16 IRAK1 MT-ND1 MON2 MORC1 LARP7 CDK12 RABL6 NXF2B PTPRK CR1 TRIM66 SREBF1 COL8A2 XRN1 DPP3 SLC1A3 TBC1D25 NEB COL4A5 GLI3 DES SPTB OR6N2 PTX3 NCOR1 SPG11 TRPA1 BRWD1 ZNF648 SMG1 NAA15 MED13L ATP13A3 MYH7 KIF4B GALNT14 POMGNT1 ATP13A1 BRPF1 BCHE TEKTL1 ARRB1 SLC2A7 HDAC4 B4GALT3 CKMT2 DHX57 ATAD2 LRRK1 LSP1 TMEM229A TACC2 YLPM1 DNAH11 DIAPH2 DOCK10 ANK2 ADGRF3 TOP1MT ZSWIM8 KNG1 ZFP64 COL28A1 SET C3 ZNF174 CACNA1G MYNN EPHB6 XKR7 LRRC8D ABCA1 COL15A1 FNIP2 C16orf90 ADAM22 URGCP PTPRS WRAP73 TRANK1 TNRC6B
Column: mmc2.xlsx-Table_S2_Mutation_comparison-Table_S2_Results_of_mutation_frequency_comparison_between_the_high_and_no_fibrosis_group
Caption: Document S2. Tables S1–S7

Paper: PMC8898759
